Source: Rummagene, which extracts columns of genes from supplementary tables. Genes are given as human symbols even where the study used another organism, and not in the table's order.

Genes (5): C2, C3, C4A, C5, C6
Column: ENEURO.0474-22.2023.nxml--Cluster
Caption: each cluster, the speech onset-locked time window between “start” and “end” times listed in **Table 2**  Cluster timing landmarks and activity slopesC1C2C3C4C5C6

Paper: PMC10561542
